Paper: PMC8967178 (part 1 of 3)
Source: Rummagene, which extracts columns of genes from supplementary tables. Genes are given as human symbols even where the study used another organism, and not in the table's order.

Column: Table_3.XLSX-miRDB-ABI1
Caption: 2616 differentially methylated m6A genes were selected from 3721 differential methylation sites in GSE147027 (**Supplementary File 3**)  Differentially methylated m6A genes in GSE147027  Click here for additional data file
Genes (2437): AARD, ABCB1, ABCB8, ABCC9, ABCD3, ABHD13, ABHD17B, ABI2, ACADSB, ACBD3, ACER3, ACLY, ACP3, ACSL4, ACTB, ACTR10, ACVR1, ACVR1C, ACYP2, ADA2, ADAM10, ADAM22, ADAMTS6, ADAMTSL3, ADARB1, ADCY5, ADCY7, ADCYAP1, ADCYAP1R1, ADD1, ADD3, ADGRE5, ADGRL2, ADGRL3, ADM, ADNP, ADNP2, ADRA2B, AEBP2, AFAP1L1, AFF4, AGFG1, AGGF1, AGMO, AGO1, AGO4, AGPAT1, AGPAT5, AGXT2, AHCYL2, AHDC1, AHR, AICDA, AIDA, AIFM2, AIMP2, AJUBA, AKAP10, AKAP11, AKAP13, AKAP19, AKAP6, AKIRIN1, AKIRIN2, AKT3, ALCAM, ALDH1L2, ALKBH8, ALOX5, ALS2CL, AMFR, AMIGO2, AMMECR1, AMMECR1L, AMOT, ANAPC10, ANAPC15, ANGPTL3, ANK2, ANK3, ANKIB1, ANKRD11, ANKRD13C, ANKRD17, ANKRD28, ANKRD34B, ANKRD36B, ANKRD44, ANKRD46, ANKS1A, ANO1, ANO8, ANTXR2, AP2M1, AP3M1, APAF1, APBB2, APC, APCS, API5, AQP4, AQR, ARAF, AREL1, ARFGEF1, ARFIP1, ARHGAP12, ARHGAP19, ARHGAP28, ARHGAP36, ARHGAP42, ARHGAP44, ARHGAP5, ARHGEF12, ARHGEF26, ARHGEF4, ARHGEF7, ARID2, ARID3B, ARID4B, ARIH1, ARK2N, ARL13B, ARL2BP, ARL5B, ARMC1, ARMC3, ARMC5, ARMCX1, ARMCX2, ARMCX3, ARMH3, ARPC5, ARPP19, ARRB2, ARRDC2, ARRDC3, ARSA, ARSB, ART3, ASB7, ASB9, ASF1A, ASH1L, ASTN2, ASXL2, ATAD2, ATAD5, ATF6, ATF7IP2, ATG12, ATG13, ATG14, ATG2B, ATG4C, ATL2, ATM, ATMIN, ATP11A, ATP11C, ATP13A3, ATP1A2, ATP1B4, ATP5MC2, ATP6V1A, ATP8A1, ATP8B4, ATRX, ATXN1L, ATXN7, AVPI1, AWAT1, AZIN1, B4GALT3, B4GALT6, BAAT, BAG2, BAG5, BAGE, BANK1, BATF2, BAZ1A, BAZ2B, BBS12, BBX, BCAP29, BCCIP, BCL10, BCL11A, BCL2L10, BCL2L11, BCL6, BCL6B, BCLAF1, BCLAF3, BDNF, BEND4, BET1, BET1L, BHLHE22, BHLHE41, BICD2, BICRAL, BLCAP, BLOC1S6, BLTP3B, BMP1, BMPER, BMPR1B, BMPR2, BMS1, BNC1, BNC2, BNIP2, BNIP3, BNIP3L, BOD1L2, BPGM, BPNT2, BPTF, BRD10, BRPF1, BRWD1, BRWD3, BSPRY, BTAF1, BTBD10, BTBD3, BTBD9, BTF3L4, BTG2, BTN2A2, BTN3A1, BTN3A3, BTRC, BZW1, C11orf58, C11orf87, C12orf56, C17orf75, C18orf63, C19orf53, C1GALT1, C1QC, C21orf91, C2CD5, C2orf69, C2orf72, C3orf80, C4orf46, C5orf22, C5orf24, C5orf47, C5orf63, C6orf58, C8orf44-SGK3, CA5B, CAB39, CAB39L, CACNA1B, CACNA1C, CACNB2, CACNB4, CACUL1, CADM1, CADM2, CALB1, CALCR, CALHM1, CALM1, CALU, CAMK2A, CAMK2D, CAMSAP2, CAMTA1, CAMTA2, CAND1, CANX, CAP2, CAPRIN1, CAPRIN2, CAPZA1, CAPZA2, CARF, CASK, CASP3, CASP8AP2, CASR, CBFB, CBLN4, CBX6, CBX7, CC2D2B, CCDC112, CCDC121, CCDC122, CCDC14, CCDC28A, CCDC34, CCDC73, CCDC80, CCDC85A, CCDC88A, CCDC88C, CCN2, CCND1, CCNE2, CCNG2, CCNK, CCNL1, CCNT2, CCNY, CCNYL1, CCSER2, CD244, CD274, CD2AP, CD40, CD55, CD69, CD83, CD93, CD99L2, CDADC1, CDC14A, CDC27, CDC42, CDC42EP2, CDC42SE2, CDC50A, CDC50B, CDC73, CDH10, CDH13, CDH19, CDH8, CDIN1, CDK1, CDK12, CDK17, CDK19, CDK2AP1, CDK9, CDKN2A, CDKN2AIP, CDKN2B, CDRT4, CDS1, CEACAM5, CEBPA, CEBPB, CECR2, CEND1, CENPK, CEP135, CEP170, CEP350, CEP43, CEP44, CEP55, CEP68, CEP70, CERS1, CERS6, CERT1, CETN2, CFAP20DC, CFAP418, CFAP65, CFAP97, CFHR2, CGGBP1, CHCT1, CHD2, CHD6, CHD9, CHIC1, CHIC2, CHM, CHN2, CHRNA6, CHRNA9, CHST9, CHSY3, CHUK, CIAO1, CIAO2A, CIBAR1, CILK1, CIP2A, CIPC, CLASP1, CLCA4, CLCF1, CLDN1, CLDN11, CLDN12, CLDN16, CLEC4E, CLIC4, CLOCK, CLTC, CLTRN, CLVS2, CMPK1, CMPK2, CMTM4, CMTM8, CMTR2, CNBP, CNGB3, CNKSR2, CNMD, CNOT6L, CNOT7, CNOT9, CNR1, CNTLN, CNTN1, CNTN5, CNTNAP1, CNTNAP4, COBLL1, COG3, COL18A1, COL19A1, COL24A1, COL4A1, COL4A3, COL7A1, COMMD5, COMMD9, COP1, COPA, COPS7A, COPS7B, COPS8, COQ10B, CORO2A, CPEB2, CPEB3, CPEB4, CPNE8, CPSF2, CPSF6, CPSF7, CRABP2, CRAMP1, CREB1, CREB5, CREBL2, CREBRF, CREBZF, CRIM1, CRIPT, CRISPLD1, CRK, CRY2, CSK, CSMD1, CSMD3, CSPG5, CSRNP1, CSTA, CSTF1, CTBP2, CTCFL, CTDSP2, CTDSPL2, CTLA4, CTNNBIP1, CTNND2, CTSO, CTSV, CUL2, CUL3, CWC25, CXADR, CXCL16, CXCL2, CXCR4, CYFIP2, CYLD, CYP26B1, CYP2C8, CYP7A1, CYP7B1, CYP8B1, CYTH1, CYYR1, DAAM2, DACT1, DARS1, DAZL, DBI, DCAF10, DCAF13, DCAF7, DCBLD2, DCDC2, DCK, DCLK1, DCLK2, DCP1A, DCP2, DCTN4, DCTN5, DCTN6, DCUN1D1, DCUN1D5, DCX, DDHD1, DDHD2, DDX19A, DDX3X, DDX43, DDX50, DDX52, DEF8, DEK, DENND11, DENND1B, DENND4C, DENND5B, DENND6A, DFFB, DGKB, DGKK, DHRS7B, DHX36, DHX8, DICER1, DIO1, DIP2C, DIRAS2, DLAT, DLD, DLG1, DLG2, DLGAP2, DLX2, DLX3, DMD, DMXL2, DNAAF4, DNAH14, DNAH5, DNAI4, DNAJB5, DNAJB9, DNAJC10, DNAJC13, DNAJC25-GNG10, DOCK10, DOCK9, DOK5, DPF1, DPH7, DPY19L3, DPY19L4, DPYSL2, DPYSL5, DR1, DSC2, DSG2, DSG3, DTD2, DTWD2, DUSP7, DYNC1LI2, DYNLT5, DYRK1A, DYRK2, DYRK3, DYRK4, DZIP1, E2F2, E2F6, EAF2, EARS2, EBF1, EBF2, ECM2, EDIL3, EDNRB, EDRF1, EEA1, EEF1E1, EFEMP1, EFNA5, EFR3A, EGLN1, EGR1, EHF, EI24, EID1, EIF1AX, EIF1B, EIF2AK1, EIF2S2, EIF3A, EIF4E, EIF4G3, EIF4H, EIF5A, EIF5A2, ELAPOR2, ELMO1, ELMOD2, ELOC, ELOVL2, ELOVL7, EML4, EML5, EMP2, EMX2, EN2, ENAM, ENDOV, ENO2, ENO4, ENPP2, ENPP4, ENPP5, ENTPD7, EPAS1, EPB41L2, EPC1, EPHA5, EPS15, ERAP1, ERBB4, ERBIN, ERCC6, ERCC6L2, EREG, ERI1, ERO1A, ESM1, ESRRA, ETNK1, ETS1, ETV1, ETV5, ETV6, EVA1A, EVC2, EVI2A, EXD1, EXD2, EXOC1, EXOC5, EXOC6, EXOG, EXOSC8, EYA1, EYS, F2R, F9, FABP2, FAM110C, FAM117B, FAM120C, FAM135A, FAM13C, FAM161A, FAM167A, FAM168B, FAM169A, FAM177A1, FAM199X, FAM204A, FAM217B, FAM227A, FAM229B, FAM234B, FAM3C, FAM76B, FAM8A1, FAM91A1, FAM9C, FAN1, FAR2, FAT4, FAXC, FBXL17, FBXL3, FBXO22, FBXO28, FBXO30, FBXO43, FBXO45, FBXO9, FBXW11, FCHSD2, FECH, FEM1B, FEM1C, FERMT2, FEZF1, FGD5, FGD6, FGF13, FGL2, FHDC1, FHIP2A, FHL5, FIGN, FLI1, FLRT2, FLRT3, FMC1-LUC7L2, FMO4, FMO5, FN1, FNBP1L, FNBP4, FNDC3B, FNIP1, FNTB, FOXC1, FOXN2, FOXO1, FOXR2, FPR2, FPR3, FRAS1, FREM2, FRG2, FRG2C, FRMD3, FRMD4A, FRMD4B, FRMD6, FRS2, FRZB, FSD1L, FSTL1, FUNDC2, FUT4, FYB1, FZD3, FZD4, FZD6, FZD8, G2E3, G3BP1, GABARAPL2, GABPA, GABPB1, GABRG1, GAD1, GALNT1, GALNT11, GALNT13, GALNT16, GARIN1A, GART, GAS7, GATA5, GATA6, GATB, GATM, GCA, GCC2, GCLM, GCNT1, GCNT2, GCNT4, GCSAM, GDA, GDF11, GDI2, GDNF, GFPT1, GFRA1, GFRA4, GGA3, GHR, GLCE, GLI2, GLIPR1L2, GLRA3, GLYATL2, GLYATL3, GMEB1, GMFB, GNA12, GNAI1, GNAI3, GNAO1, GNB4, GNG10, GNPAT, GNPNAT1, GNRHR, GOLGA4, GOLGA6L1, GOLGA6L22, GOLGA6L6, GOLGA6L9, GOLGA7, GOLIM4, GOLM2, GOLPH3, GON7, GOPC, GPAT3, GPATCH11, GPATCH8, GPBP1L1, GPC4, GPC6, GPD1L, GPD2, GPM6A, GPN3, GPR137B, GPR162, GPR17, GPR180, GPR19, GPR20, GPR22, GPR84, GPR85, GPRASP3, GPSM1, GRAMD1C, GRB7, GREM2, GRHL1, GRIA1, GRIA2, GRID1, GRID2, GRIK4, GRIN2A, GRK2, GRM2, GRPEL2, GSE1, GSK3B, GTF2A1, GTF2F2, GTF2H1, GTF2H3, GTF2H5, GUCY1A2, GUCY1B1, GUF1, GULP1, GXYLT1, GYPA, GZF1, H3-3B, HACD2, HACE1, HAO1, HAPLN1, HCFC1, HCFC2, HDAC2, HEATR5A, HECA, HECTD2, HECW2, HEG1, HERC2, HERPUD2, HES1, HEY2, HHAT, HHIP, HINT3, HIPK1, HIPK3, HIRA, HK2, HLA-DQA1, HLA-G, HLF, HMGB1, HMGCR, HMGCS1, HNMT, HNRNPA3, HNRNPC, HNRNPD, HNRNPLL, HNRNPM, HNRNPR, HNRNPU, HNRNPUL2, HOMER1, HOOK1, HOOK3, HORMAD1, HOXA2, HOXA3, HOXA5, HOXA9, HOXB3, HOXD13, HP1BP3, HPS5, HRNR, HS6ST3, HSD11B1, HSF1, HSF2BP, HSPA13, HSPA4L, HSPE1-MOB4, HSPH1, HTATSF1, HTR2C, HYCC1, IDE, IDH1, IDI1, IDS, IFI44L, IFNA21, IFNW1, IFT56, IGF1R, IGF2, IGFBP7, IKBIP, IKZF2, IKZF5, IL13RA1, IL17A, IL17RD, IL1A, IL1B, IL1RAP, IL20RA, IL33R, IL5RA, IL7, IMMP2L, IMPACT, ING1, ING2, ING3, ING5, INO80D, INPP4A, INPP5F, INSYN2A, INTS2, IPMK, IPO5, IQCJ-SCHIP1, IQGAP1, IQSEC3, IREB2, IRF1, IRF2BPL, IRX2, IRX5, ITGA4, ITGA6, ITGAV, ITGB1, ITGB6, ITIH3, ITIH6, ITPR2, ITPRID2, IVD, IVNS1ABP, JADE1, JADE2, JAG1, JAKMIP3, JAM3, JMJD1C, JMY, KALRN, KANK1, KAT6B, KATNAL1, KATNBL1, KBTBD6, KBTBD8, KCNA4, KCNAB3, KCNC2, KCNH2, KCNH5, KCNH8, KCNJ13, KCNJ16, KCNJ2, KCNJ3, KCNJ6, KCNK10, KCNK2, KCNK5, KCNK9, KCNQ1, KCNQ5, KCTD1, KCTD21, KCTD4, KCTD9, KDELR2, KDELR3, KDM1B, KDM2A, KDM4A, KDM4C, KDM5A, KDM7A, KDR, KGD4, KHDRBS2, KIAA0232, KIAA0825, KIAA1210, KIAA1549, KIAA1549L, KIDINS220, KIF11, KIF20A, KIF3A, KIF3B, KIF5B, KIF5C, KIN, KIT, KL, KLB, KLF12, KLF2, KLF3, KLF5, KLF8, KLHL24, KLHL31, KLHL5, KLRD1, KMT2A, KMT2D, KMT2E, KMT5B, KPNA1, KPNA6, KRAS, KRTAP1-5, KRTAP4-11, KRTAP4-8, KTN1, L2HGDH, LAMC1, LAMC2, LAMP2, LARP1, LARP1B, LARP4, LARP4B, LARP6, LARS1, LATS1, LBR, LCLAT1, LCOR, LCORL, LCP2, LDB1, LEFTY2, LGALSL, LGI2, LGR5, LIG4, LIMK2, LIMS1, LIN28B, LIN7C, LINGO2, LLGL1, LMAN1, LMBR1, LMO2, LMO4, LMTK2, LNPK, LNX1, LONRF1, LOX, LPAR1, LPAR4, LPAR5, LPCAT1, LRATD1, LRBA, LRCH2, LRFN5, LRIT2, LRP12, LRP1B, LRP4, LRRC10B, LRRC23, LRRC32, LRRC75A, LRRC8B, LRRC8C, LRRCC1, LRRFIP1, LRRFIP2, LRRN3, LRRTM2, LRRTM3, LRTOMT, LSAMP, LTBP1, LTV1, LUC7L2, LUZP1, LYPLA1, LYPLAL1, LYRM2, LYSMD3, M6PR, MACF1, MACROD2, MAGEA8, MAGEB2, MAGI2, MAGT1, MAK, MAL2, MAMLD1, MAN1A2, MAP2, MAP3K2, MAP3K5, MAP3K7, MAP4, MAP4K5, MAP7D2, MAP9, MAPK1, MAPK1IP1L, MAPK8, MAPK9, MAPRE1, MAPT, MARCKS, MARCKSL1, MARF1, MASP1, MAST4, MAT1A, MAU2, MB21D2, MBD2, MBD6, MBLAC2, MBNL1, MBNL2, MBNL3, MBTPS2, MCC, MCEE, MCL1, MCOLN2, MCPH1, MDH2, MEAK7, MED11, MED13, MEF2C, MEF2D, MEMO1, MEOX2, MEPE, MESD, MESP2, METTL6, MEX3A, MEX3B, MFAP3, MGA, MGAT4A, MGAT5, MICU3, MIER1, MIER3, MIGA1, MIMS1, MINAR1, MINDY2, MIPOL1, MIS18A, MIS18BP1, MITF, MIX23, MKLN1, MKNK2, MLLT10, MMD, MMP19, MOB3B, MOB4, MORF4L2, MOSPD2, MPDZ, MRPS10, MRPS35, MRS2, MS4A1, MSANTD2, MSL3, MSN, MSX1, MSX2, MTCH2, MTDH, MTF1, MTHFD1, MTHFD2L, MTMR12, MTMR2, MTMR4, MTMR6, MTRF1L, MTSS1, MTUS1, MTX3, MUC13, MVB12B, MXD1, MYCN, MYCT1, MYD88, MYEF2, MYF5, MYLIP, MYLK, MYNN, MYO18B, MYO5A, MYO6, MYRIP, MYSM1, N4BP2, N4BP2L1, NAA16, NAA20, NAA30, NAALADL2, NAB1, NADK2, NAGA, NANP, NAP1L1, NAP1L2, NAT1, NAV3, NCAPG2, NCKAP1L, NCOA1, NCOA3, NDEL1, NDFIP1, NDFIP2, NECAP2, NECTIN1, NECTIN3, NEDD4, NEDD9, NEFL, NEK7, NELL2, NETO1, NETO2, NEUROD4, NEUROD6, NEXMIF, NF1, NFAT5, NFE2L2, NFIL3, NFS1, NHEJ1, NHLRC2, NHSL1, NID1, NIFK, NIN, NIPBL, NIPSNAP3B, NKRF, NKX2-1, NMT2, NOAZFP, NOD2, NOTCH2, NOVA1, NPAS3, NPEPPS, NPY2R, NQO2, NR1D2, NR2F2, NR3C1, NR3C2, NR4A2, NRARP, NRCAM, NREP, NRG3, NRIP1, NRXN1, NSD2, NSF, NT5E, NTNG1, NTNG2, NTRK2, NUCKS1, NUCLEOLIN, NUDT3, NUFIP2, NUMBL, NUP50, NUP58, NUP62CL, NUS1, NUTF2, NWD2, NXPH1, NXPH3, OAS1, OAZ2, OCA2, OCLN, OCM, OCM2, OLA1, OLFM1, OLFML3, OLIG3, OPCML, OPTN, OR2L13, OSBPL9, OSGIN2, OSMR, OTOP3, OTUD6B, OTULIN, OVOL1, OXNAD1, OXR1, P2RX4, P2RX5, PABIR2, PABIR3, PABPC4, PABPC5, PACRG, PAFAH1B1, PAG1, PAK2, PAK4, PALLD, PALM2AKAP2, PANK3, PAPOLG, PAPPA, PAQR5, PARD3, PARD6G, PARS2, PAX3, PAX6, PAXIP1, PBX3, PCDH11Y, PCDH18, PCDH19, PCDH7, PCDH9, PCDHAC2, PCDHB15, PCDHGB7, PCGF5, PCM1, PCMTD1, PCMTD2, PCNP, PCYOX1, PDCD1LG2, PDCD2, PDE3B, PDE4D, PDE4DIP, PDE5A, PDE8B, PDGFA, PDGFC, PDIK1L, PDLIM5, PDP1, PDP2, PDS5B, PDXDC1, PDZRN4, PEAK1, PELI1, PER3, PEX13, PFDN4, PGAP1, PGAP4, PGS1, PHC3, PHETA1, PHF12, PHF19, PHF20, PHF20L1, PHF24, PHF3, PHF6, PHIP, PHLDA2, PHLPP1, PIANP, PIAS2, PIAS3, PIGA, PIGK, PIGM, PIK3C2A, PIK3CB, PIK3R3, PIKFYVE, PIWIL1, PJA2, PKD2L2, PKHD1, PKIA, PKP4, PLA1A, PLA2G12A, PLAA, PLAU, PLCB4, PLCXD3, PLD5, PLEKHA2, PLEKHA6, PLEKHB2, PLEKHG4, PLEKHG7, PLG, PLK4, PLPP3, PLPPR4, PLTP, PLXNA2, PLXNC1, PMAIP1, PMP2, PNISR, PNLIPRP3, PNPT1, PNRC1, PNRC2, POF1B, POLD3, POLDIP3, POLR1F, POLR2B, POLR3A, POLR3G, POLR3GL, POMGNT1, POU2AF1, POU2AF3, POU3F2, POU4F2, PPARGC1A, PPARGC1B, PPBP, PPFIA1, PPFIA2, PPL, PPM1B, PPM1E, PPM1K, PPP1R12A, PPP1R18, PPP1R35, PPP1R3B, PPP1R3D, PPP2R5E, PPP3CA, PPP3R1, PPP4R3A, PPP4R3B, PPP6R3, PRDM1, PRDM10, PRDM2, PREB, PRELID3B, PREP, PREPL, PRICKLE1, PRICKLE2, PRKAA2, PRKAR2A, PRKCI, PRKD1, PRKD3, PRKG1, PRLR, PRMT6, PROSER2, PRPF38B, PRPF4, PRPF40A, PRR11, PRR14L, PRR23C, PRRC2C, PRRX2, PRSS35, PRUNE2, PSD3, PSMA5, PSMC6, PSMD10, PTAR1, PTCD2, PTCH1, PTCHD1, PTDSS1, PTER, PTGER4, PTGES3, PTGFRN, PTGR2, PTGS2, PTP4A1, PTPDC1, PTPN13, PTPN14, PTPN21, PTPN4, PTPN7, PTPRC, PTPRE, PTPRF, PTPRG, PTPRQ, PTTG1IP, PTX3, PXYLP1, QRSL1, QSER1, QTMAN, QTRT2, RAB10, RAB11FIP2, RAB18, RAB1B, RAB27B, RAB29, RAB30, RAB33B, RAB39A, RAB3GAP2, RAB3IP, RAB6B, RABGAP1, RAC1, RAD1, RAI1, RALB, RALGAPA1, RALGAPB, RALGDS, RALGPS2, RANBP9, RAP1GAP, RAP1GAP2, RAP2C, RAPGEF4, RAPGEF6, RASD1, RASGRP1, RASGRP3, RASSF5, RASSF6, RASSF8, RB1, RBBP4, RBBP6, RBFOX2, RBM11, RBM12B, RBM20, RBM24, RBM25, RBM26, RBM27, RBM3, RBM46, RBM7, RBMS3, RBMXL1, RBP1, RBP5, RBPJ, RC3H1, REEP3, RELCH, REPS2, REST, REV3L, RFTN2, RFX3, RFX4, RFX7, RGL1, RGMA, RGMB, RGPD3, RGPD4, RGPD5, RGPD6, RGPD8, RGS13, RGS20, RGS4, RGS7, RGS7BP, RHBDD1, RHNO1, RHOBTB1, RHOBTB3, RHOJ, RHOQ, RIBC1, RIC1, RIC8B, RICTOR, RIF1, RILPL2, RIMKLB, RIMOC1, RIMS1, RIMS2, RIT1, RLIG1, RLIM, RNF103, RNF11, RNF111, RNF114, RNF13, RNF130, RNF138, RNF139, RNF180, RNF19A, RNF2, RNF217, RNF222, RNF44, RNF7, RNFT1, RO60, ROBO2, ROR1, RORA, RORB, RP2, RPAP2, RPE, RPF2, RPGR, RPGRIP1L, RPL15, RPL27A, RPRD1A, RPRD1B, RPRD2, RPS10-NUDT3, RPS6KA6, RPS6KC1, RPTN, RRAS2, RREB1, RRM2, RRM2B, RRP15, RSBN1, RSF1, RSPO3, RSRC1, RSU1, RTL9, RTN1, RTN4IP1, RUBCN, RUFY2, RUFY3, RUNDC3B, RUNX1T1, RWDD3, RWDD4, S1PR1, SAE1, SAMD12, SAMD4A, SAMD8, SAMHD1, SAMTOR, SANBR, SAP30L, SASH1, SASS6, SATB1, SBNO1, SCAF11, SCAF8, SCAI, SCAMP1, SCEL, SCG3, SCHIP1, SCN1A, SCN3A, SCN3B, SCN7A, SCOC, SCP2, SCPEP1, SCRN1, SCYL2, SCYL3, SDC2, SDHC, SEC14L1, SEC22A, SEC23A, SEC23IP, SEC24A, SEL1L, SELENON, SELENOT, SEMA3C, SEMA3D, SEMA4C, SEMA4D, SEMA5A, SEMA6A, SEMA6D, SENP6, SENP7, SEPTIN7, SEPTIN8, SERINC5, SERPINB8, SERPINB9, SESN3, SESTD1, SET, SETD1B, SETD2, SETD5, SETD7, SEZ6, SF3A1, SF3B1, SFMBT1, SFR1, SFRP1, SFSWAP, SFXN1, SGCD, SGCE, SGK1, SGMS2, SGO1, SGPP1, SH3BGRL2, SH3BP4, SH3GLB1, SH3RF3, SHE, SHISA9, SHPRH, SIAH1, SIAH2, SIAH3, SIK1, SINHCAF, SIRAL1, SIRAL2, SIRT7, SIVA1, SIX1, SIX4, SKAP2, SKIL, SKP1, SLAIN1, SLAMF7, SLC10A6, SLC12A1, SLC12A2, SLC12A5, SLC12A8, SLC13A1, SLC16A4, SLC16A6, SLC16A7, SLC17A6, SLC19A2, SLC1A2, SLC20A2, SLC22A23, SLC22A4, SLC25A16, SLC25A18, SLC25A24, SLC25A25, SLC25A31, SLC25A32, SLC25A36, SLC26A4, SLC28A3, SLC2A13, SLC30A5, SLC30A9, SLC33A1, SLC35A3, SLC35D1, SLC35D3, SLC35F5, SLC38A2, SLC39A10, SLC39A5, SLC39A6, SLC39A8, SLC39A9, SLC41A2, SLC43A1, SLC43A3, SLC46A3, SLC4A4, SLC4A7, SLC4A8, SLC5A7, SLC60A2, SLC68A1, SLC6A1, SLC6A2, SLC6A6, SLC7A7, SLC8A1, SLC9A2, SLC9A6, SLC9A7, SLC9C1, SLC9D1, SLCO2B1, SLITRK4, SMAD1, SMAD4, SMAD5, SMAP1, SMARCA1, SMARCA2, SMARCAD1, SMARCE1, SMC2, SMC5, SMC6, SMNDC1, SNAP25, SNAPC1, SNCA, SNRNP40, SNRPG, SNTG1, SNW1, SNX10, SNX13, SNX27, SOCS5, SOD2, SON, SORBS2, SOX18, SOX4, SOX9, SP3, SP4, SP8, SPAG1, SPAG7, SPAG9, SPATA13, SPATA6, SPCS2, SPCS3, SPG21, SPICE1, SPIN1, SPIN4, SPIRE1, SPOCK3, SPON1, SPP1, SPRED1, SPRTN, SPRYD7, SPSB1, SPTBN1, SREK1, SREK1IP1, SRF, SRGAP1, SRP72, SRPK2, SRRM1, SRSF1, SRSF10, SRSF11, SRSF2, SRSF3, SRSF5, SRSF6, SRSF7, SS18L1, SSBP2, SSBP3, SSH2, SSR3, ST6GAL2, ST6GALNAC5, STAG1, STAM2, STARD3NL, STARD4, STAU2, STC1, STEAP1, STEEP1, STK17B, STK24, STK32A, STK35, STK38L, STK4, STKLD1, STMN1, STRIP2, STRN, STRN3, STT3A, STUM, STX16, STX17, STX5, STX7, STXBP4, STXBP5, SUB1, SULF1, SUMO3, SUN2, SUSD5, SUV39H2, SUZ12, SV2B, SVEP1, SYAP1, SYCP2L, SYDE2, SYF2, SYN3, SYNJ1, SYNJ2BP, SYNPO2, SYPL1, SYT11, SYT13, SYT14, SYT15, SYT16, SYT4, TADA2A, TAF1, TAF10, TAF1A, TAF2, TAF9B, TAFA2, TAFA4, TAL1, TAOK1, TAPT1, TARDBP, TASOR, TASP1, TBC1D12, TBC1D24, TBC1D32, TBC1D5, TBCEL, TBK1, TBL1X, TBL1XR1, TBX18, TC2N, TCEANC2, TCF20, TCF24, TCF4, TCF7, TCF7L2, TDG, TDP1, TEAD1, TECPR1, TECPR2, TECRL, TECTB, TENM1, TENM2, TENM3, TENT4B, TENT5A, TET1, TET2, TEX14, TFAM, TFDP1, TFRC, TGFB2, TGFBR3, TGOLN2, THAP2, THBS1, THBS2, THEMIS, THSD7A, THUMPD1, TIAM2, TICAM2, TIFA, TIMM8B, TIMMDC1, TIRAP, TKTL2, TLE2, TLE4, TLK1, TLK2, TLL1, TLL2, TM2D2, TM9SF2, TM9SF3, TMCC2, TMCO1, TMED10, TMED2, TMED7-TICAM2, TMEFF2, TMEM117, TMEM130, TMEM132B, TMEM132C, TMEM144, TMEM151B, TMEM154, TMEM161B, TMEM167A, TMEM169, TMEM170B, TMEM178B, TMEM181, TMEM182, TMEM209, TMEM215, TMEM220, TMEM242, TMEM245, TMEM252, TMEM26, TMEM260, TMEM263, TMEM33, TMEM38B, TMEM41B, TMEM47, TMEM50B, TMEM64, TMEM65, TMEM67, TMLHE, TMOD2, TMOD3, TMPO, TMPPE, TMPRSS11A, TMTC1, TMTC3, TMX3, TMX4, TNC, TNFAIP1, TNFAIP6, TNFRSF19, TNFRSF21, TNFSF13B, TNKS, TNPO1, TNR, TNS3, TOB1, TOB2, TOMM34, TOMM70, TOP2A, TOPORS, TOR1A, TOR1AIP1, TOR1AIP2, TOX, TP53INP1, TP53INP2, TP63, TPK1, TRAF2, TRAF3, TRAF6, TRAF7, TRAM1, TRANK1, TRAPPC10, TRAPPC11, TRAPPC13, TRAPPC6B, TRAPPC8, TRDN, TRHDE, TRIL, TRIM14, TRIM2, TRIM23, TRIM27, TRIM33, TRIM44, TRIM5, TRIM58, TRIM6, TRIM62, TRIM67, TRIP11, TRIQK, TRMT13, TRMT5, TRPA1, TRPM6, TRPS1, TRPV3, TSBP1, TSC1, TSC22D2, TSG101, TSLIG2, TSLIG3C, TSLP, TSPAN19, TSPAN7, TSTD2, TTC14, TTC27, TTC7B, TTPAL, TTYH3, TULP4, TUT4, TVP23B, TWF1, TWSG1, TXLNA, TXLNB, TXNDC5, TXNRD2, U2SURP, UBA52, UBA6, UBAC2, UBAP1, UBASH3B, UBE2B, UBE2E1, UBE2E2, UBE2E3, UBE2K, UBE2O, UBE2V2, UBE4A, UBE4B, UBIAD1, UBL3, UBN2, UBP1, UBR5, UBXN2B, UBXN8, UCHL3, UCHL5, UFL1, UFM1, UHMK1, ULK2, UNC5A, UNC5C, UNC5D, UPF2, UPRT, URI1, USF3, USP13, USP14, USP22, USP24, USP27X, USP28, USP30, USP33, USP37, USP43, USP45, USP46, USP47, USP48, USP51, USP53, USP8, UTP25, UTRN, VANGL1, VAPA, VASH1, VAV3, VCPIP1, VEGFA, VEGFC, VEZF1, VGLL3, VGLL4, VIPR1, VIRMA, VKORC1L1, VMA21, VN1R1, VPS26A, VPS36, VPS41, WAPL, WASHC4, WASL, WBP1L, WBP2, WBP2NL, WDFY3, WDR3, WDR33, WDR35, WDR37, WDR44, WDR47, WDR7, WDR72, WDR76, WDR82, WEE1, WFDC8, WIPF1, WLS, WNK1, WNT8A, WSB1, WWTR1, XKR4, XPNPEP1, XPO1, XPO4, XPR1, XRCC2, XRN1, YAF2, YARS2, YEATS4, YIF1B, YIPF5, YME1L1, YOD1, YPEL2, YRDC, YTHDF1, YTHDF2, YTHDF3, YWHAH, YWHAQ, YWHAZ, ZBTB10, ZBTB33, ZBTB34, ZBTB4, ZBTB40, ZBTB41, ZBTB44, ZBTB49, ZBTB5, ZBTB6, ZC2HC1A, ZC3H11A, ZC3H12C, ZC3H14, ZC3H4, ZC3H6, ZC3H7A, ZC3H7B, ZC3HAV1, ZC3HAV1L, ZCCHC10, ZCCHC14, ZCCHC24, ZCCHC3, ZDHHC14, ZDHHC17, ZDHHC2, ZDHHC21, ZDHHC23, ZEB1, ZEB2, ZFAND5, ZFHX3, ZFHX4, ZFP14, ZFP3, ZFP42, ZFP62, ZFPM2, ZFX, ZIC4, ZKSCAN2, ZKSCAN8, ZMAT3, ZMPSTE24, ZMYM5, ZMYND11, ZMYND8, ZNF10, ZNF100, ZNF107, ZNF148, ZNF215, ZNF217, ZNF22, ZNF23, ZNF234, ZNF236, ZNF248, ZNF280D, ZNF281, ZNF286A, ZNF318, ZNF33A, ZNF345, ZNF346, ZNF384, ZNF385B, ZNF407, ZNF423, ZNF43, ZNF436, ZNF461, ZNF480, ZNF483, ZNF486, ZNF492, ZNF503, ZNF512B, ZNF516, ZNF519, ZNF521, ZNF536, ZNF562, ZNF572, ZNF595, ZNF609, ZNF615, ZNF626, ZNF644, ZNF654, ZNF665, ZNF680, ZNF684, ZNF704, ZNF708, ZNF711, ZNF716, ZNF718, ZNF76, ZNF766, ZNF77, ZNF780B, ZNF782, ZNF862, ZNF92, ZNRF1, ZPBP2, ZRANB2, ZRANB3, ZSWIM5, ZWINT, ZZEF1

Column: Table_3.XLSX-RTarBase-ABCA6
Genes (1410): AASDHPPT, ABCB10, ABCC4, ABHD15, ABHD18, ABI2, ABT1, ACADSB, ACBD7, ACOT2, ACOT9, ACOX1, ACSF3, ACTA1, ACTB, ACTN4, ACTR1A, ACTR2, ACVR1, ACVR2B, ADAMTS13, ADAMTS5, ADAMTS9, ADCY2, ADCYAP1R1, ADGRG6, ADIPOQ, ADM, ADSS2, AGL, AGO2, AGO3, AIFM2, AIMP2, AK1, AK2, AKAIN1, AKAP11, AKAP12, AKAP5, AKAP7, AKIRIN1, AKT1, ALCAM, ALDH5A1, ALDH6A1, ALDH9A1, ALG10, ALG14, ALKBH5, ALYREF, AMMECR1, ANAPC10, ANAPC15, ANAPC16, ANG, ANKFY1, ANKRD11, ANKRD12, ANKRD33B, ANKRD40, ANKRD6, ANLN, AP1S2, AP3M2, AP4E1, APC, APOL6, APOLD1, APPL1, AREL1, ARFGEF1, ARHGAP11A, ARHGAP19, ARHGAP29, ARHGAP6, ARHGEF26, ARHGEF40, ARIH1, ARL2BP, ARL4C, ARL8A, ARMC1, ARPC3, ARPP19, ARSK, AS3MT, ASB3, ASPH, ASPM, ASRGL1, ATAD1, ATAD2, ATAD5, ATF1, ATG10, ATG2A, ATG4A, ATP5MC3, ATP5MG, ATP6V1G1, ATP7A, AURKA, AVL9, B3GALNT1, B3GNT5, B4GALT1, B4GALT6, BAG2, BAHD1, BARD1, BAX, BAZ2A, BBOF1, BBS7, BCL2, BCL2L11, BCL2L13, BCOR, BDP1, BIVM, BLM, BLOC1S3, BLOC1S6, BMERB1, BMPR2, BORA, BRCA1, BRCA2, BRIP1, BRIX1, BRMS1L, BRWD1, BTBD8, BTC, BTF3L4, BUB1, BUB1B, C17orf58, C17orf75, C18orf32, C18orf54, C1D, C1QBP, C1QTNF3, C1orf198, C5orf24, C6orf132, C6orf47, CA8, CABLES1, CADPS2, CALM2, CALU, CAMK4, CAMSAP2, CAND1, CANX, CAPN7, CAPRIN2, CASP2, CASP7, CASTOR2, CBFB, CBS, CBX4, CCDC121, CCDC14, CCDC142, CCDC15, CCDC150, CCDC174, CCDC47, CCDC8, CCL3L3, CCND1, CCNE1, CCNO, CCNY, CCR2, CCSAP, CCZ1, CCZ1B, CD164, CD83, CDC14A, CDC20, CDC25A, CDC50A, CDC5L, CDC7, CDCA4, CDH6, CDK12, CDK14, CDKN2A, CDKN2D, CDKN3, CDS2, CEMIP2, CENPA, CENPE, CENPF, CENPI, CENPK, CEP128, CEP19, CEP55, CEP57L1, CEP85L, CEP89, CES3, CFL2, CGNL1, CHCHD5, CHD7, CHD8, CHM, CHML, CHPT1, CHST12, CHSY1, CHSY3, CIAO1, CIB2, CILK1, CIT, CKAP2L, CKAP4, CKLF, CLEC4E, CLIP4, CLK1, CLK4, CLN6, CLPB, CLSPN, CLSTN1, CLVS1, CMPK1, CMTM6, CNBP, CNEP1R1, CNTNAP3, COBLL1, COCH, COIL, COL4A1, COL8A1, COL9A1, COMMD5, COPS7A, COPS8, COQ3, COQ7, CORO2B, COX6B1, CPE, CPEB2, CPSF2, CPSF6, CPT1A, CREBL2, CREBRF, CREBZF, CRISPLD2, CRK, CRLF3, CRLS1, CRYBG3, CSGALNACT2, CTBS, CTC1, CTCF, CTH, CTNNBIP1, CUL5, CUZD1, CYB561D1, CYCS, CYP1A1, CYP20A1, CYP24A1, CYP51A1, DBF4B, DBT, DCAF7, DCP1A, DCTN5, DCUN1D5, DDAH1, DDIT4, DDX3X, DDX50, DDX52, DDX6, DEAF1, DEGS1, DEK, DENND11, DENND1B, DENND5B, DENND6B, DEPDC1, DEPTOR, DERL2, DGKI, DHCR24, DHFR2, DICER1, DIMT1, DIPK1A, DIS3L, DLG5, DLGAP5, DNAJB4, DNAJB5, DNAJB9, DNAJC10, DNAJC19, DNAJC21, DNAL1, DOK2, DSG2, DSN1, DST, DTD2, DTL, DUSP18, DYRK1A, DYRK2, E2F6, E2F7, E2F8, EAF1, EAF2, EBAG9, ECT2, EDRF1, EEF1A2, EFCAB11, EFNB2, EGR1, EHD2, EIF2AK3, EIF5AL1, ELK1, ELK4, ELL2, ELMO2, ELOA, ELOVL1, ELOVL5, ELP6, EMB, EMC1, EMC2, EMC3, EMC7, EME1, EML1, EML6, EMP2, ENC1, ENPP4, ENTPD7, ENTREP1, EPB41L4B, EPDR1, EPM2A, EPS8, ERBB2, ERCC3, ERCC6L, ERICH5, ERMP1, ESD, EVI5, EXOC7, EXOSC2, EXTL2, FAAP20, FADS1, FADS6, FAIM, FAM110C, FAM171B, FAM20B, FAM221B, FAM222A, FAM241A, FAM241B, FAM76A, FAXC, FBN1, FBXL2, FBXO25, FBXO36, FBXO4, FBXO5, FBXW2, FEN1, FERMT1, FFAR4, FGF2, FIRRM, FMC1-LUC7L2, FNDC3B, FOS, FOSL2, FOXA1, FOXD1, FOXK2, FRRS1, FSIP2, FUBP1, FUS, FZD1, FZD4, FZD5, FZD6, FZD7, G2E3, G3BP2, G6PC1, GAB2, GABPB1, GALNT12, GALNT2, GALNT4, GALNT8, GARIN1A, GAS2L3, GATAD1, GATAD2B, GATM, GBX2, GCH1, GDF11, GEN1, GFOD1, GGA3, GINM1, GJD3, GLRX2, GNE, GNL3, GNRH1, GPANK1, GPATCH8, GPBP1, GPC4, GPR107, GPR137C, GPR180, GPR19, GPR26, GPR37, GPR50, GPSM2, GREB1, GULP1, GXYLT1, H6PD, HACD3, HADH, HAS3, HASPIN, HAUS3, HAUS5, HBEGF, HDLBP, HEBP2, HECTD3, HES6, HESX1, HEXIM1, HHLA1, HIBADH, HINT3, HIPK1, HIPK3, HJURP, HMBOX1, HMGN1, HMGN2, HMMR, HNF1B, HNRNPF, HOPX, HOXA10, HOXA13, HOXA9, HOXB9, HOXD12, HS2ST1, HSP90AA1, HSPA14, HSPA1B, HSPA2, HSPBAP1, HUWE1, HYCC1, HYCC2, HYLS1, ICOSLG, ID1, ID2, ID4, IDI1, IDS, IFNLR1, IFT54, IGDCC4, IGF1, IGF1R, IGF2BP1, IGF2BP3, IGFBP5, IL15, IL17RB, IL1R1, IL1RAP, IL6, IL6R, IL6ST, IL7, ILRUN, IMPA1, INAVA, INIP, INO80D, INPP5F, INSIG1, IQCC, IQGAP1, IRAK1, IRAK4, IRF1, IRX4, ISCA2, ITGA1, ITGAV, ITGB1, JCAD, JUN, KANSL1, KAT2B, KAT7, KBTBD11, KBTBD6, KCNB1, KCNC3, KCNE4, KCNMB1, KCNMB4, KCNN3, KCNRG, KCNS3, KCTD12, KCTD15, KDELR1, KDM4D, KDSR, KHDRBS3, KIAA0930, KIAA1328, KIAA1549L, KIF14, KIF15, KIF18A, KIF1C, KIF20A, KIF20B, KIF23, KIF24, KIF5B, KIF5C, KIFC1, KLF10, KLF12, KLF6, KLHL12, KLHL15, KLHL21, KLHL23, KLHL42, KLHL8, KLRD1, KMT2A, KNL1, KPNA1, KPNA2, KPNA6, KRAS, L2HGDH, LAMC1, LAMTOR5, LARP1B, LARS1, LATS2, LBR, LCN10, LDB1, LDLR, LEAP2, LGMN, LHFPL6, LIFR, LIMA1, LIMD1, LIMS1, LIN9, LIPA, LIPC, LMAN1, LMLN, LMNB1, LMNB2, LPCAT1, LRATD2, LRIG1, LRP8, LRRC10, LRRCC1, LRRFIP1, LRRFIP2, LSM14B, LUC7L2, LYPLA1, LYPLAL1, LYRM2, LYRM4, LYRM7, LYST, M6PR, MACF1, MACIR, MAD2L1, MAN2A2, MANF, MANSC1, MAP1LC3B, MAP3K1, MAP3K3, MAP6D1, MAPK14, MAPK8, MAPK9, MASTL, MATN1, MAX, MCAM, MCL1, MCM10, MCM3, MCM6, MCM9, MCMBP, MCOLN2, MDM4, MED16, MED21, MED22, MED28, MEIS2, MELTF, METTL27, METTL9, MEX3B, MFAP3, MIB1, MICOS10, MID1, MIGA1, MIPOL1, MIS12, MIS18BP1, MKI67, MLH1, MLLT10, MMP20, MMP25, MNS1, MOAP1, MOB1A, MOCOS, MOCS2, MON1B, MPZL1, MRPL13, MRPL43, MRPL50, MRPL58, MRRF, MRTFB, MSANTD2, MSH6, MSN, MT1F, MTA2, MTDH, MTERF3, MTMR10, MTMR12, MTPN, MTRFR, MTSS1, MXI1, MYB, MYEF2, MYLIP, MYZAP, NAA20, NAA50, NAB1, NAGPA, NAPEPLD, NBN, NCAPH, NCBP1, NCBP2, NCBP3, NCEH1, NCKIPSD, NCMAP, NCOA3, NCOA4, NDE1, NDUFA7, NECAB3, NEDD1, NEIL3, NEK9, NF1, NFKBIZ, NGDN, NHLRC2, NICN1, NIFK, NIPA1, NKIRAS2, NKRF, NKX3-1, NLGN4X, NLK, NLN, NMI, NMNAT1, NMU, NOB1, NOD2, NOL12, NOL9, NOLC1, NOXO1, NPHP3, NPM3, NPTXR, NQO2, NREP, NRG4, NRIP1, NSD2, NSF, NT5C2, NT5M, NTAQ1, NUBP1, NUCB2, NUCKS1, NUDCD2, NUDT15, NUDT7, NUF2, NUFIP1, NUFIP2, OBI1, OCRL, OGFRL1, OLFML2A, OPA1, OPHN1, OPTN, ORC1, ORC4, OSBP, OSBPL10, OSBPL6, OSBPL8, OTUB2, OTUD7A, OTUD7B, PABPC1, PABPC4, PADI3, PAFAH1B1, PAFAH1B2, PAK3, PAK6, PANK3, PAPOLA, PARM1, PARN, PARP15, PARP16, PASK, PAWR, PAX6, PCBD2, PCDH10, PCGF5, PCLO, PCMT1, PCMTD2, PCNT, PCOLCE2, PCSK9, PCYOX1L, PDE12, PDE6A, PDE6B, PDK3, PDLIM3, PDP2, PDZD8, PERP, PEX13, PEX2, PFDN2, PGAP4, PGBD5, PGM3, PHACTR2, PHAX, PHF10, PHF12, PHF13, PHF6, PHLDA2, PHLPP1, PHTF1, PHTF2, PIF1, PIGG, PIGM, PIGP, PIGX, PIM1, PIP4K2B, PITPNB, PKP4, PLAGL2, PLAU, PLCE1, PLEKHA2, PLEKHF2, PLEKHH1, PLK4, PLOD1, PLS3, PMAIP1, PMF1, PNISR, PNKD, POC1B-GALNT4, PODXL, POFUT4, POGLUT3, POLA2, POLQ, POLR1B, POPDC2, POTED, POU2F1, PPARG, PPAT, PPIF, PPM1B, PPP1CA, PPP1CB, PPP1R12A, PPP1R26, PPP2R3B, PPP2R5C, PPP2R5E, PPP4R2, PPP6R1, PPTC7, PRADC1, PRAP1, PRDM4, PRICKLE1, PRIM1, PRIMPOL, PRKACA, PRKAG1, PRKAR1A, PRKCA, PRKD3, PRNP, PRPF38A, PRPS2, PRSS23, PSAPL1, PSD3, PSEN1, PSMB2, PSMC3IP, PSMD6, PSRC1, PTBP2, PTDSS2, PTK2, PTMA, PTP4A1, PTPN9, PTPRE, PTPRT, PTS, PURA, PVR, PXMP4, QSER1, RAB10, RAB11FIP2, RAB13, RAB14, RAB1A, RAB22A, RAB23, RAB27A, RAB2A, RAB31, RAB32, RAB3B, RAB40B, RAB5B, RAB6C, RAB8B, RAC1, RACGAP1, RAD1, RAD21, RAD51, RAD54B, RADIL, RADX, RAET1E, RAP1GAP, RB1, RBBP9, RBL1, RBM4B, RBMS2, RBP7, RD3, RDH10, RDM1, RECQL, REEP1, REL, RET, RFC4, RFT1, RFWD3, RGMA, RHBDL2, RHCG, RHOB, RHOBTB3, RIC8B, RIF1, RIMKLA, RMI1, RNASE4, RNASEH1, RNASEL, RNF146, RNF26, RNF6, RNFT1, RO60, ROPN1L, RPAP2, RPL7L1, RPP14, RPS17, RPS21, RPS26, RPS6KB1, RREB1, RSRC1, RTKN, RTKN2, RUFY3, SACK1D, SAMD8, SAMHD1, SANBR, SAP30, SARAF, SATB1, SAYSD1, SC5D, SCAF4, SCARB2, SCD, SCMH1, SCRN3, SCUBE3, SDC2, SEC23B, SEC24D, SELENOI, SEMA3D, SEMA4C, SEMA4D, SENP5, SEPTIN10, SEPTIN3, SERAC1, SERPINC1, SERTAD4, SESN3, SF1, SFMBT2, SFR1, SFT2D2, SGCB, SGK1, SGO1, SGO2, SGPP1, SH2B3, SH3BP4, SHC1, SHISA9, SHROOM3, SIRT1, SIX3, SIX4, SKA1, SKA2, SKI, SLC10A6, SLC16A14, SLC16A5, SLC16A6, SLC16A7, SLC19A2, SLC1A4, SLC1A5, SLC23A3, SLC25A40, SLC25A46, SLC25A51, SLC26A2, SLC29A1, SLC2A1, SLC2A3, SLC35B4, SLC35F3, SLC35F5, SLC35F6, SLC35G1, SLC38A1, SLC38A7, SLC39A1, SLC39A8, SLC39A9, SLC43A3, SLC46A3, SLC48A1, SLC60A2, SLC68A1, SLC71A2, SLC7A11, SLC7A14, SLC7A5, SLCO3A1, SLF1, SLF2, SMARCA2, SMARCB1, SMARCC2, SMC1A, SMC2, SMC4, SMIM14, SMN2, SMS, SNAPC3, SNRK, SNRPB2, SNRPD1, SNX10, SNX13, SNX24, SOAT1, SOD2, SORD, SOWAHC, SP8, SPAG9, SPAST, SPATA13, SPC24, SPCS3, SPIRE1, SPOCD1, SPRED1, SPRED2, SPRTN, SPRY4, SPTBN1, SRD5A1, SREBF1, SREBF2, SRP19, SRP68, SS18, SSU72, ST3GAL6, STAM, STAMBPL1, STARD7, STIL, STIP1, STK16, STK3, STK4, STRIP2, STRN3, STX16, STX4, STX7, STXBP2, SVIP, SVOP, SYNGR1, SYNJ2, SYNM, SYNRG, TAB2, TACO1, TAF8, TAF9B, TAPT1, TBC1D1, TBC1D15, TBC1D22B, TBC1D31, TBL1X, TBL1XR1, TBL2, TBR1, TBXA2R, TCF7, TCF7L2, TCFL5, TCHP, TDG, TDP1, TDRD1, TEAD1, TENM1, TENT4A, TET3, TEX30, TFAP2C, TFCP2L1, TGIF1, THBD, THBS1, THBS2, THEM6, THOP1, TICAM2, TICRR, TIFA, TIGAR, TIMM8A, TJP2, TLN1, TLR3, TMCO1, TMED10, TMEFF1, TMEM106A, TMEM120B, TMEM164, TMEM167A, TMEM167B, TMEM169, TMEM170B, TMEM175, TMEM185B, TMEM192, TMEM200A, TMEM200B, TMEM216, TMEM250, TMEM50A, TMEM50B, TMEM64, TMEM68, TMOD3, TMPO, TMPPE, TMTC1, TMTC2, TMTC3, TMTC4, TNFRSF1B, TNFSF12, TNFSF13B, TNPO1, TNPO2, TOM1, TOP2A, TOPBP1, TOR1AIP1, TOR1B, TOR3A, TOX4, TP53INP1, TPM4, TRAF3IP2, TRAFD1, TRAIP, TRAT1, TRIB3, TRIM2, TRIM23, TRIM37, TRIM56, TRIM59, TRIM67, TRIM68, TRIP11, TRIP13, TROAP, TRPC1, TRPS1, TRPV1, TRUB2, TSKU, TSPAN1, TTC28, TTF2, TTK, TTPA, TTYH3, TUBB4B, TUBD1, TUBGCP3, TUBGCP4, TUT1, TWIST1, UACA, UBA5, UBASH3B, UBB, UBD, UBE2B, UBE2D1, UBE2D2, UBE2K, UBE2V2, UBE2W, UBFD1, UBL3, UCK1, UGT8, ULK2, UNG, UPP1, USP1, USP12, USP14, USP18, USP22, USP37, USP54, UTP15, UTP18, UTP4, UVRAG, VAMP3, VANGL1, VASH2, VAV3, VDR, VEGFA, VGLL4, VMA21, VPS13C, VPS53, VPS8, VTA1, VXN, WASL, WDCP, WDR47, WDR55, WDR82, WEE1, WNK1, WNT3, WT1, WWC2, WWC3, XIAP, XK, XPO4, XPR1, XRCC2, YEATS4, YIPF4, YME1L1, YOD1, YRDC, YTHDC1, YTHDF1, YWHAZ, YY1, ZBTB10, ZBTB14, ZBTB18, ZBTB3, ZBTB33, ZBTB37, ZBTB41, ZBTB47, ZBTB6, ZBTB8A, ZBTB8B, ZC3HAV1L, ZCCHC7, ZDHHC2, ZDHHC20, ZDHHC23, ZEB2, ZFP1, ZFP30, ZFP62, ZFYVE9, ZIC5, ZMAT3, ZMYND11, ZNF106, ZNF107, ZNF114, ZNF148, ZNF154, ZNF165, ZNF17, ZNF184, ZNF200, ZNF215, ZNF226, ZNF230, ZNF248, ZNF254, ZNF267, ZNF273, ZNF284, ZNF346, ZNF354C, ZNF384, ZNF385B, ZNF429, ZNF443, ZNF449, ZNF45, ZNF460, ZNF490, ZNF519, ZNF556, ZNF610, ZNF611, ZNF644, ZNF652, ZNF675, ZNF681, ZNF695, ZNF701, ZNF703, ZNF716, ZNF724, ZNF736, ZNF74, ZNF740, ZNF770, ZNF776, ZNF786, ZNF792, ZNF8, ZNF85, ZNF850, ZNG1A, ZNG1E, ZNHIT3, ZNRF3, ZSCAN23, ZSWIM3, ZWINT, ZXDA, ZYG11B
